Source: Rummagene, which extracts columns of genes from supplementary tables. Genes are given as human symbols even where the study used another organism, and not in the table's order.

Genes (5): IL6, CXCL2, CXCL1, ICAM1, CXCL8
Column: 12903_2016_Article_229.nxml--Gene
Caption: (Roche) and a panel of genes for cytokines and chemokines is provided in Table **1**  Primer sequences of the investigated genesCXCL8CXCL1CXCL2IL6ICAM1

Paper: PMC4948095
